Paper: PMC9519741
Source: Rummagene, which extracts columns of genes from supplementary tables. Genes are given as human symbols even where the study used another organism, and not in the table's order.

Column: 41598_2022_20417_MOESM1_ESM.docx-1-Gene
Caption: Then, the final group was composed of 29 patients harboring GBM, IDH-wildtype (Online Resource **1**)  Supplementary Information 1
Genes (5): NRAS, HRAS, EGFR, RET, PIK3CA
